Gene lists read by software from the paper's tables and supplementary files (Rummagene). Names were converted to human gene symbols, whatever the organism studied; row order is not kept.

Genes (25): ADAMTS5, ADGRG2, ASPNAT, C1QL4, CCBE1, CIT, CNTNAP2, COL13A1, DCN, DDR2, EML5, GPR15LG, HPN, ITGB8, KCNQ4, KIF1A, LAMA1, LOX, NEFH, NETO1, NTN1, RAMP1, STK17B, SYT15B, UNC5CL
Column: Table2.xlsx-Significant_padj0_05-ENSEMBL; Table2.xlsx-Significant_padj0_05-SYMBOL

Genes (16): ADGRG2, C1QL4, CCBE1, CIT, COL13A1, DCN, DDR2, GPR15LG, HPN, LAMA1, LOX, NEFH, RAMP1, STK17B, SYT15B, UNC5CL
Column: Table2.xlsx-Up_in_Patients-ENSEMBL; Table2.xlsx-Up_in_Patients-SYMBOL

Genes (9): ADAMTS5, ASPNAT, CNTNAP2, EML5, ITGB8, KCNQ4, KIF1A, NETO1, NTN1
Column: Table2.xlsx-Down_in_Patients-ENSEMBL; Table2.xlsx-Down_in_Patients-SYMBOL

Genes (7): ADAMTS5, COL13A1, DCN, DDR2, ITGB8, LAMA1, LOX
Column: Table9.xlsx-Age_adjusted_models-SYMBOL; Table11.xlsx-Adjusted_signature-SYMBOL; Table8.xlsx-LOO_signature_wide-SYMBOL; Table8.xlsx-EffectSize_stability-SYMBOL; Table8.xlsx-Per_donor_expression-SYMBOL

Genes (29): ATF4, ATF6, CALR, CANX, COLGALT1, CRTAP, DDIT3, DNAJB9, EDEM1, EIF2AK3, ERN1, FKBP10, HERPUD1, HSP90B1, HSPA5, P3H1, P3H2, P4HA1, P4HA2, P4HB, PDIA3, PDIA4, PLOD1, PLOD2, PLOD3, PPIB, SEL1L, SERPINH1, XBP1
Column: Table9.xlsx-ERstress_module_genes-SYMBOL

Genes (433): ABCA12, ABCA13, ABCB1, ABCC4, ABLIM3, ABTB3, ACADL, ACKR3, ACOX3, ACTA2, ACTN1, ACTN4, ADAM12, ADAM19, ADAM7, ADAMTS1, ADAMTS14, ADAMTS16, ADAMTS5, ADAMTS6, ADAMTSL3, ADGRF4, ADGRG6, AGPAT4, AHNAK, AJAP1, ALAD, ALDH1A1, ALPK2, ANGPTL4, ANGPTL7, ANK3, ANOS1, ARHGAP18, ARHGAP24, ARHGAP29, ARHGAP32, ARHGAP8, ARHGEF18, ARHGEF38, ASIC2, ASTN2, ATP1B1, B4GALT1, BCL2, BICC1, BIRC3, BKGD, BMAL1, BMF, BTG1, C8orf34, CA12, CACHD1, CACNA2D3, CALD1, CALU, CAMKK1, CCBE1, CCDC148, CCDC30, CCND2, CD24, CD70, CD9, CDC42EP3, CDH1, CDH11, CDH2, CDKAL1, CDKN2B, CEP70, CFAP221, CFH, CGNL1, CHN2, CHRM3, CHST9, CITED2, CLDN1, CLDN4, CLEC4E, CLSTN2, CNN1, CNTN4, CNTN6, COBLL1, COL1A1, COL1A2, COL3A1, COL4A1, COL4A2, COL7A1, COL8A1, COTL1, CPAMD8, CPVL, CREB3L2, CRTAC1, CSTB, CTDSPL, CTNNB1, CTNND1, CXCL1, CXCL14, CYP3A5, DAPK1, DCBLD1, DCDC1, DCDC2, DCLK2, DDAH1, DENND11, DENND2A, DENND4A, DENND5B, DEPTOR, DGKI, DIP2C, DIXDC1, DLC1, DLGAP1, DNAH7, DNAJC22, DNAJC6, DNM1, DNM2, DOCK11, DOCK2, DOCK4, DPP4, DPYSL3, DSCAML1, DYNC2LI1, DYSF, EEPD1, EFR3B, ELF3, ELL2, ELOVL5, ELOVL6, ENAH, ENPEP, ENPP5, EPCAM, EPHA4, EPHA7, EPHX1, EPS8, ERC2, ERG, ESRRG, EZR, FAAH2, FAM110B, FBN1, FHOD3, FLNA, FLRT2, FMN1, FN1, FOXN3, FOXO3, FOXP1, FRMD6, FXYD2, GALNT10, GASK1B, GCNT2, GDF15, GLI2, GLIS1, GPM6A, GRB10, GRIK2, GUCY1A2, GXYLT2, HECW2, HHAT, HMCN1, HS3ST3A1, HSPA12A, ID1, ID3, IFITM10, IFITM2, IGFBP5, IKZF2, IL15, IL1RAPL2, IL32, INHBA, INSIG1, IQCM, ITGA11, ITGAV, ITGB5, ITGB8, IVNS1ABP, KANK4, KAZN, KCNB2, KCNIP4, KCNMA1, KCNT2, KIF12, KIF26B, KLHL4, KLRG2, LAMA1, LAMB3, LDLRAD4, LEPROT, LFNG, LGR4, LIMCH1, LIMK1, LIMK2, LINC02798, LMCD1, LOX, LOXL2, LPCAT2, LRMDA, LRP4, LRRIQ1, LRRK2, LTBP2, MACC1, MAL, MAOA, MAP2, MAP3K4, MAP3K9, MARCHF1, MGAM, MICAL2, MMP7, MN1, MND1, MPRIP, MRC2, MTMR10, MTUS1, MUC1, MXRA5, MYEF2, MYL9, MYO6, MYO9A, NABP1, NACC2, NALF1, NAP1L1, NAV2, NAV3, NCEH1, NCOA4, NEBL, NEK10, NEXN, NLGN1, NOCT, NOX4, NR3C2, NRG1, NRP2, NUAK1, NUAK2, NYAP2, PAIP2B, PALLD, PALM2AKAP2, PARD6B, PATJ, PAX8, PCDH7, PCDH9, PDE11A, PDE1A, PDLIM7, PDXK, PDZK1, PDZK1IP1, PITPNM2, PKP4, PLCB1, PLEKHA7, PLOD1, PLPP4, PLXDC2, PMEPA1, PMP22, POSTN, PPA1, PPARGC1A, PPM1H, PPP1R14C, PPP1R1A, PRICKLE2, PRKD3, PRKG1, PROM1, PROSER2, PRRG1, PTH2R, PTK7, QPRT, RAB17, RAB3IP, RAI1, RAP1GAP2, RASGEF1B, RASGRF2, RBM47, RBMS3, RELN, RETREG1, RFLNA, RHOB, RNF144B, RNF150, ROBO2, RP1, RPL18A, RPS21, RYR3, SAA1, SAA2, SACS, SAMD11, SAMD5, SASH1, SC5D, SCCPDH, SCIN, SCNN1A, SCTR, SDK1, SEMA5A, SEMA6A, SEPTIN11, SERPINE1, SETBP1, SFRP2, SGCD, SGIP1, SGPP2, SHANK2, SIK1, SKAP1, SKIL, SLC1A1, SLC20A1, SLC26A2, SLC34A2, SLC35F2, SLC35F5, SLC39A14, SLC44A5, SLC46A3, SLC4A7, SLC6A6, SLCO2A1, SLCO4C1, SLIT2, SLIT3, SMAD6, SMAD7, SMAD9, SNTB1, SNX10, SNX29, SOD2, SORBS1, SORBS2, SOX6, SPATA13, SPATA6L, SPATS2L, SPDYA, SPINT2, SPIRE1, SPOCK2, SPON2, SPP1, SPSB1, SRGAP3, ST14, ST3GAL1, STEAP3, STK32B, STK38L, STOX2, SUGCT, SYNE2, SYTL2, TAGLN, TBL1XR1, TFAP2B, TFCP2L1, TFPI, TGFBI, TGFBR1, THSD4, TIMP3, TLL1, TMEM108, TMEM131L, TNFAIP2, TNFRSF11B, TNFRSF19, TNFSF10, TPM1, TPM2, TPST2, TRABD2B, TRIM2, TSHZ3, TSPAN2, UBASH3B, UGCG, UNC13C, VCAN, VEGFC, VSTM4, WHRN, WNT5A, WNT5B, WWC1, ZBED1, ZFP36L1, ZPLD1
Column: Table10.xlsx-Stromal__hypertrophic_leanin-gene

Genes (462): ABCC4, ABTB3, ACADL, ACLY, ACOX3, ACTA1, ACTA2, ACTB, ACTG1, ACTN1, ACTN4, ACTR2, ADAM12, ADAM19, ADAMTS6, ADPRHL1, AKR1B1, AKR1C1, AKR1C2, AKR1C3, ALDH1B1, ALOX5AP, ALPK2, AMACR, AMIGO2, ANGPTL4, ANKRD1, ANOS1, AOPEP, APOE, ARHGAP24, ARHGAP29, ARHGAP6, ARL4A, ARL4C, ARPC5, ARSJ, ASCC2, ATL3, ATP10A, ATP1A1, ATXN1, AVEN, BCAR3, BCL2, BDNF, BEX2, BGN, BICC1, BKGD, BMAL2, BTG1, C5orf24, C5orf46, C6orf141, CACHD1, CALD1, CALU, CAP1, CAPN2, CARHSP1, CASP4, CAVIN1, CCDC146, CCDC198, CCL2, CCN2, CCN3, CCND2, CD200, CD24, CD9, CDC42EP3, CDH11, CDH2, CDKN1C, CEBPD, CEP78, CFAP221, CFI, CFL1, CFL2, CHST9, CLEC4E, CNKSR3, CNN1, CNTN6, COBLL1, COL1A1, COL1A2, COL3A1, COL4A1, COL8A1, CORO1C, COTL1, CPVL, CRIM1, CRTAC1, CRYAB, CRYL1, CSPG5, CSRP1, CST6, CSTB, CTIF, CTPS1, CXCL1, CXCL14, CXCL2, CXCL3, CXCL5, CXCL6, CYS1, DCBLD1, DCDC2, DCLK2, DCN, DDAH1, DDIT4, DEGS1, DENND2A, DENND5B, DGKI, DHRS3, DIAPH3, DIXDC1, DLC1, DNAH5, DOCK11, DOCK2, DOP1B, DPYSL3, DSCAML1, DSTN, DYNC2H1, DYSF, EDN1, EGR1, EHF, ELF3, ELL2, ELOVL5, EMP1, ENAH, ENOSF1, ENTPD7, EPHA7, EPPK1, ESRRG, EXT1, FAM114A1, FBLIM1, FBN1, FERMT2, FILIP1L, FKBP5, FLNA, FLNB, FLNC, FOS, FOSB, FOXN3, FOXP1, FRMD6, FSCN1, FSTL1, FSTL3, FTL, FXYD2, GADD45A, GALNT10, GAS6, GCHFR, GCNT4, GDF15, GDF6, GJA1, GLI2, GLIPR1, GLIS1, GOPC, GPRC5C, GRIK2, GUCY1A1, GUCY1A2, GXYLT2, H4C3, HACD1, HBEGF, HCFC1R1, HKDC1, HMGB2, HOMER2, HOPX, HOXB8, HPGD, HSBP1L1, HSD17B6, HSPB1, ID1, ID2, ID3, ID4, IFFO2, IFI16, IFI30, IFITM2, IFITM3, IFT57, IGFBP3, IGFBP5, IL1R1, IMPA2, INHBA, IRS1, IRS2, IRX3, ISCU, ITGA2, ITGA5, ITGAE, ITGAV, ITGB1, ITGB8, JAK1, KAZN, KCNB2, KCNIP4, KCNJ16, KCNK3, KCNMA1, KIF26B, KIF5B, KLF7, KLHL13, KLRG2, KRT18, KRT7, KRT8, KRT80, LAMA1, LAMB3, LAMC2, LDHB, LDLRAD4, LEPR, LEPROT, LIMA1, LIMS2, LMCD1, LMOD1, LOX, LOXL2, LPCAT2, LPP, LRRC32, LRRC8A, LTB, LTBP1, LTBP2, LY6E, MAL, MAP1B, MAP7D1, MAPK10, MAPRE1, MBNL1, MCAM, MECOM, METAP1, MICAL2, MICAL3, MINDY2, MMP16, MMP7, MPC2, MSRB3, MT1E, MT1X, MTCL1, MUC1, MXRA5, MYADM, MYH9, MYL9, NAPSA, NAV2, NEFM, NEXN, NNMT, NOP53, NPPB, NPTN, NPTX1, NRG1, NSG1, NT5DC3, NUAK1, NUAK2, NYAP2, OVCH2, OXTR, PALLD, PAWR, PCDH7, PCDH9, PCSK7, PDCD1LG2, PDCL3, PDE1A, PDGFB, PDLIM5, PDLIM7, PDXK, PDZK1IP1, PEA15, PFKP, PHLDA1, PHLDA2, PICALM, PITPNM2, PLAAT3, PLAAT4, PLCB1, PLOD1, PLPP4, PLS3, PLSCR1, PMEPA1, PPA1, PPM1H, PPME1, PPP1CB, PPP1R14A, PPP1R1A, PRICKLE2, PRUNE2, PSMB8, PSMB9, PSMD2, PTRHD1, RARRES2, RASD1, RBM43, RBM47, RBMS3, RCAN1, RFLNB, RHOB, RNF144B, RNF217, ROR1, RSU1, RUSC2, SAA1, SAA2, SACS, SC5D, SCNN1A, SCT, SEMA5A, SERPINE1, SGCD, SGK1, SH3BGRL2, SH3D19, SH3RF2, SH3RF3, SKIL, SLC16A9, SLC25A4, SLC2A1, SLC34A2, SLC35F5, SLC46A3, SLC6A6, SLC7A1, SLCO4C1, SLIT3, SMIM1, SNX29, SOD2, SORBS2, SOX11, SOX6, SPARC, SPDYA, SPHK1, SPINT1, SPON2, SPOP, SPP1, SPSB1, SPTLC3, SRSF12, ST3GAL1, STAT1, STK38L, SYNE2, SYTL2, TAGLN, TAGLN3, TANC2, TBC1D4, TBC1D8, TBL1XR1, TCEAL4, TCP11L1, TENT4B, TFPI, TGFB1I1, TGFB2, TGFBI, TGFBR1, THBS1, TIMP3, TINAGL1, TLL1, TLN1, TM7SF2, TMEM132D, TMEM171, TMEM205, TNC, TNF, TNFAIP2, TNFRSF6B, TNFSF10, TNS1, TNS3, TPM1, TPM2, TPM4, TPST2, TRIO, TSC22D1, TSPAN2, TUBA1B, TUBA1C, TUBB, TUBB2A, TUBB6, TUFT1, TXNIP, UBASH3B, UBD, UBE2J1, UGCG, UQCRH, VCL, VIM, WDR1, WDR43, WFDC2, WNT10A, WNT5B, XPC, ZBTB1, ZFP36L1, ZNF770, ZNF93, ZYX
Column: Table10.xlsx-Myofibroblast__contractile-gene

Genes (485): ABCC4, ABLIM1, ABLIM3, ACTA2, ACTB, ACTG1, ACTN1, ACTN4, ACTR3, ADAM12, ADD3, AHCY, AIDA, AK4, AKAP13, AKAP9, AKR1B1, ALDH1A3, AMIGO2, ANAPC11, ANK3, ANKRD1, AP2S1, AP3B1, ARGLU1, ARHGAP29, ARL2, ARL3, ARPC5, ASAP2, ASPH, ATP1B1, ATP5PB, ATXN10, AZI2, B4GALT5, BAG1, BAZ2B, BGN, BKGD, BLTP2, BLVRB, BNIP3, BTF3, BTG1, CALD1, CALR, CALU, CAMK2N1, CAMLG, CANX, CAPZA2, CAVIN1, CCDC80, CCN1, CCN2, CCND1, CCND3, CCPG1, CD24, CD44, CD46, CD9, CDC42EP3, CDH2, CDK2AP2, CDK6, CEBPD, CELF1, CFI, CHD3, CHMP2A, CLASP1, CLDN1, CLEC4E, CLU, CMTM6, CNN2, CNPY2, CNTLN, COA3, COBLL1, COL1A1, COL1A2, COL3A1, COL4A1, COL4A4, COL5A1, COL6A2, COMMD8, COPB2, COPZ2, COTL1, COX14, COX6A1, COX7B, CSRP2, CST6, CSTB, CTNNA1, CTNNB1, CTNND1, CXCL14, CYB5R3, CYP20A1, DAG1, DAP, DCDC2, DCTN1, DCTN3, DDOST, DDX18, DEGS1, DEK, DHRS7, DHX9, DIXDC1, DKK3, DMKN, DOCK1, DPYSL3, DYNC1LI2, DYNLT3, ECI2, EDIL3, EFR3A, EIF3E, EIF3M, EIF4G1, EIF4G2, EIF5B, ENAH, ENPEP, EPCAM, ERC1, ERG28, EXT1, FABP5, FAP, FBN1, FHIT, FHL1, FHL2, FILIP1L, FLNA, FN1, FSTL3, FXYD2, G3BP1, GADD45A, GALNT10, GAPDH, GAS6, GDF15, GGH, GGNBP2, GJA1, GLIPR1, GLIS3, GLO1, GMDS, GNAI2, GNB2, GNG12, GOLGB1, GOPC, GPR155, GREM1, GSTP1, GULP1, GXYLT2, H2AC6, H2AZ1, HDGFL3, HDLBP, HIF1A, HINT2, HM13, HNRNPC, HOPX, HSBP1, HSBP1L1, HSD17B12, HSDL2, HSP90B1, HSPA4, HSPB1, HSPE1, HTRA1, ID2, ID3, IER3IP1, IFITM2, IGFBP3, IGFBP4, IGFBP7, IK, ILF3, INHBA, ITGB1, ITGB5, ITGB6, JPT2, JTB, KAZN, KCTD20, KDELR1, KDELR2, KGD4, KIDINS220, KIF26B, KIF5B, KLHL5, KNOP1, KPNA1, KPNA3, KRT17, KRT19, LARP6, LARS1, LDAF1, LDHA, LDHB, LGMN, LIMCH1, LOX, LOXL1, LPGAT1, LRPAP1, LRRC75A, MAN2A1, MAP1B, MAP4, MAP4K4, MAPKAP1, MCUR1, MEAF6, MED19, MED4, MESD, MFAP1, MFF, MFGE8, MFSD1, MLEC, MMP2, MMP7, MNAT1, MOB1A, MPG, MPHOSPH8, MRPL14, MRPL20, MRPL3, MRPL41, MSI2, MT-ND4L, MT-ND5, MT1F, MXD4, MXRA5, MXRA8, MYL12B, MYO9A, NBDY, NBL1, NCOA4, NDUFA6, NDUFB6, NDUFV3, NEFL, NGRN, NIBAN2, NIFK, NINJ1, NREP, NTAN1, NUCB2, NUMB, OSBPL8, P3H2, P4HA1, P4HA2, PALLD, PAPSS2, PAWR, PCBD1, PCBP1, PCYOX1, PDCD6, PDHB, PDIA3, PDIA4, PDLIM5, PDXK, PEA15, PFDN4, PGD, PGM2L1, PHF3, PHLDA2, PIK3C2A, PIN4, PKD2, PKIB, PLEKHA5, PLEKHA7, PLIN3, PLK2, PLOD2, PMEPA1, PMPCB, PNISR, PNKD, POLE4, POLR2K, POSTN, PPFIBP1, PPIB, PPIC, PPP1R14A, PPP1R1A, PRDX3, PRELID1, PRPF40A, PRSS23, PSMB8, PSMC1, PSMC6, PSMD2, PTGDS, PTPN13, PTPN14, PTPRM, PTRHD1, PUM1, QPRT, RAB2A, RAB3B, RAB3GAP1, RAI14, RARRES2, RBBP8, RBM17, RBMS3, RHEX, RHOB, RHOC, RHOD, RNASEK, RND3, RNF11, RNF130, RNF144B, ROCK2, ROMO1, RPL23, RPS23, RPSA2, RTF2, RTN3, SAA1, SAMD4A, SASH1, SAT1, SC5D, SCCPDH, SDC1, SDF4, SDHD, SEC31A, SELENOM, SEPTIN11, SERINC1, SERINC3, SERPINB1, SERPINB6, SERPINE1, SERPINE2, SF3B5, SGCB, SGIP1, SGK1, SH3D19, SLC20A1, SLC26A2, SLC4A7, SLC75A1, SLCO2A1, SMARCE1, SMC6, SMDT1, SMYD3, SNRPD2, SNX29, SOD2, SON, SOX4, SPAG7, SPARC, SPCS2, SPCS3, SPP1, SPTAN1, SRGAP1, SRGN, SRP19, SRSF4, SSR1, STAMBP, STAT1, STEAP1B, STK38L, STMN1, STUB1, SUPT5H, SVBP, SVIP, SYNC, SYPL1, TADA3, TAF1D, TAGLN, TAGLN2, TAOK1, TATDN1, TFPI2, TGFBI, TGM2, THBS1, TIA1, TIMP2, TINAGL1, TJP1, TM7SF3, TMED9, TMEM126B, TMEM134, TMEM178B, TMEM208, TMEM256, TMEM258, TMEM54, TMEM59, TMPO, TMSB4X, TNFSF10, TOMM22, TOP6BL, TPM1, TPM2, TPR, TRA2A, TRAK2, TRIM56, TRMT112, TSC22D1, TXNDC12, TXNIP, U2AF1, U2SURP, UACA, UBAP2, UBE2B, UBE2H, UBE2N, UFC1, UPF3A, URI1, UROD, VAMP3, VAMP8, VCAN, VCL, VDAC1, WDR1, WNK1, WSB2, WWC1, XRCC5, YBX3, ZBTB20, ZFAND5, ZMYM4, ZNF770
Column: Table10.xlsx-Smooth_muscle_like-gene

Genes (94): ACTA2, ACTB, ACVR1B, ADAM7, ADGRF1, ALDH1A1, AMOTL2, ANGPT1, ANGPTL7, ANKRD36C, BGN, BST2, C1R, CCND1, CDH1, CHN2, CLDN4, CNN1, COL6A3, CRTAC1, CST6, CTDSP2, CXCL1, CXCL14, CXCL5, DCLK2, DDAH1, EYA4, FAP, FGB, HOXD10, HPGD, HRK, HS3ST3A1, ID1, ID3, ID4, IGFBP5, IL18, IL32, INHBB, ITM2A, KRT19, KRT7, LCN2, LGALS1, LUM, MAL, MDK, MGP, MSLN, MUC1, MYL9, NAPSA, NNAT, PDE3A, PDZK1, PFKFB3, PHLDA2, PIEZO2, PPP1R14A, RALYL, RBP1, RGS4, SAA1, SAA2, SAMD11, SCG2, SCNN1A, SCTR, SCX, SFRP2, SLC16A9, SLC34A2, SLC39A4, SLC6A6, SLPI, SOX11, SPON2, SRGN, SYCE1, SYT1, TAGLN, THBS1, TIMP3, TMEM108, TMEM132D, TMTC1, TNFRSF10C, TPM2, TSPAN1, TUBB2B, UNC5C, WFDC2
Column: Table5.xlsx-Top_Markers-gene

Paper: PMC13574590
